Source: Rummagene, which extracts columns of genes from supplementary tables. Genes are given as human symbols even where the study used another organism, and not in the table's order.

Genes (154): ABCC1 ABL1 ACACA ACSS2 AGFG1 AKAP1 AKT1 AKT2 ALDH18A1 AMPD2 ANXA1 ARGLU1 ARL2 ARMC10 ATF2 ATG16L1 ATXN2 BCL2L13 BCR BNIP3L BRAF BSG CAMKK2 CANX CAST CAV1 CBL CD44 CEP89 CFL1 CHCHD3 CTNNB1 CTU2 DCAF5 DNAJC5 DNM1L DNMT1 DPYSL2 DUT EGLN1 EIF2S2 EIF4EBP1 EIF4EBP2 EPRS1 FASN FOXO1 FOXO3 GJA1 HDAC1 HMOX1 HNRNPK HSF1 HSP90AA1 HSPB1 HTT HYOU1 IRF3 ITGB1 ITPR3 JUN KIAA0930 KIF1B KRT18 LIG1 LMNA MAP1A MAP2 MAPKAP1 MAVS MFF MIEF1 MKI67 MPST MTFR1 MTFR1L MTOR MTX3 MYH10 MYH9 MYO5A NDUFV3 NME1 NMNAT1 NOS3 NPM1 OPTN OSBPL1A OXR1 PANK2 PARG PARP4 PARVA PAWR PEX19 PGK1 PGRMC2 PHKA1 PI4KA PKM PLEC PML PPID PPRC1 PRKCA PRKCD PSEN1 PTK2 RAB11FIP5 RAF1 RAI14 RAVER1 RB1 RICTOR RMDN3 ROCK1 RPL18A RPL4 RPLP2 RPS6 RPS8 RPTOR RTN4 SIRT1 SLC16A1 SLC16A3 SLC9A1 SPAST SPTAN1 SQSTM1 STARD13 STIM1 TANC2 TBC1D9B TCF3 TCF4 TFAM TK1 TOMM22 TOMM34 TOP2A TOP2B TP53BP1 TPI1 TRAF2 TRMT1 TTC7B UBA1 UNG USP34 VAPB VDAC1 VDAC2 VIM YAP1
Column: 41598_2019_55053_MOESM5_ESM.xlsx-Sheet1-Unnamed_1
Caption: Supplementary Table S14. Phosphoproteomics identified 366 phosphopeptides derived from 154 mitochondrial proteins (Supplementary Table **S15**)  Supplementary Table S15

Genes (1365): AAK1 AATF ABCC1 ABCC4 ABCF1 ABI1 ABL1 ABL2 ABLIM1 ABLIM3 ACACA ACIN1 ACSS2 ACVRL1 ADAM9 ADD1 ADD3 ADNP AEBP2 AFAP1 AFAP1L1 AFDN AFF4 AGFG1 AHNAK AHNAK2 AKAP1 AKAP11 AKAP12 AKAP13 AKAP8 AKT1 AKT1S1 AKT2 ALDH18A1 ALG3 ALS2 AMPD2 ANAPC1 ANK3 ANKRD17 ANLN ANP32B ANXA1 AP2A1 AP3B1 AP3D1 APBB2 APOB APPL1 ARAP3 ARFGEF2 ARFIP1 ARGLU1 ARHGAP1 ARHGAP10 ARHGAP12 ARHGAP17 ARHGAP18 ARHGAP22 ARHGAP29 ARHGAP31 ARHGAP35 ARHGAP4 ARHGAP5 ARHGEF10 ARHGEF11 ARHGEF12 ARHGEF15 ARHGEF17 ARHGEF18 ARHGEF2 ARHGEF28 ARHGEF6 ARHGEF7 ARID1A ARID4B ARK2N ARL2 ARL6IP4 ARMC10 ARPC1B ARRB1 ASAP1 ASAP2 ASF1A ASF1B ATF2 ATF7 ATF7IP ATG16L1 ATG4B ATG9A ATP11C ATP1A1 ATP2B1 ATP6V0A2 ATRX ATXN2 ATXN2L B3GLCT B4GALT1 BACC1 BAG3 BAG6 BASP1 BAZ1A BAZ1B BBX BCL2L12 BCL2L13 BCLAF1 BCR BET1 BICD2 BIN1 BIRC6 BLOC1S3 BMP2K BNIP2 BNIP3L BOD1L1 BRAF BRD1 BRD2 BRD3 BRD8 BSG BTBD1 BUD13 BYSL C11orf96 C1orf21 C1orf35 C2CD2 C2CD5 C9orf78 CAAP1 CAD CALD1 CAMK2D CAMKK2 CAMSAP1 CAMSAP2 CANX CAP1 CARD11 CARHSP1 CASC3 CASK CASKIN2 CAST CAV1 CAVIN1 CAVIN2 CAVIN3 CBARP CBL CBX3 CCAR2 CCDC43 CCDC6 CCDC85A CCDC85C CCDC86 CCDC88A CCDC9B CCM2 CCNL1 CCNL2 CCNT2 CCNY CCNYL1 CCT2 CD2AP CD44 CDC23 CDC26 CDC42BPB CDC42EP1 CDC42EP3 CDC42EP4 CDCA8 CDH6 CDK12 CDK13 CDK16 CDK17 CDR2 CDYL CENPA CEP131 CEP15 CEP170 CEP170B CEP43 CEP89 CFL1 CFL2 CGNL1 CHAF1A CHAF1B CHAMP1 CHCHD3 CHD3 CHERP CHLSN CHMP2B CHMP3 CHMP7 CHP1 CHTF18 CIRSR CLASP1 CLASP2 CLEC14A CLIP1 CLNS1A CLTA CNKSR3 CNOT12 COBLL1 COG1 COG4 COIL COPA COPB2 COPE CPD CPSF7 CRAMP1 CREBBP CRIP2 CRYBG3 CSRP1 CSTF2T CTIF CTNNA1 CTNNB1 CTNND1 CTPS1 CTR9 CTTN CTTNBP2NL CTU2 CUL4A CXCR4 CYBRD1 DAB2 DAG1 DAXX DBN1 DBNL DCAF10 DCAF5 DCAF6 DCP1A DDB2 DDHD1 DDX10 DDX21 DDX24 DDX46 DDX51 DDX54 DDX55 DEK DENND4C DENR DGCR8 DHX29 DIDO1 DIP2B DKC1 DLC1 DLG1 DLGAP4 DLGAP5 DMAP1 DNAJC1 DNAJC5 DNM1L DNMT1 DNTTIP2 DOCK10 DOCK4 DOCK5 DOCK6 DOCK7 DOCK9 DPM1 DPYSL2 DPYSL3 DSCAM DST DSTN DTD1 DTNBP1 DTX3L DUS3L DUT DVL1 DYNC1H1 DYNC1I2 DYNC1LI1 DYNC1LI2 EBAG9 ECSCR EDC3 EDC4 EEF1AKMT1 EEF1D EEF2K EFHD2 EFNB1 EGLN1 EHBP1 EHBP1L1 EIF2A EIF2AK4 EIF2S2 EIF3G EIF3J EIF3K EIF4B EIF4EBP1 EIF4EBP2 EIF4ENIF1 EIF4G1 EIF4G2 EIF4G3 EIF5B EIF6 ELAVL1 ELMO1 EML3 ENAH ENSA ENTPD6 EPB41L2 EPB41L3 EPHA2 EPHB2 EPN2 EPRS1 EPS15 EPS15L1 ERCC5 ERCC6L ERG ERICH1 ERRFI1 ESAM ESF1 ESYT2 ETV6 EVA1A EVI5 EVL EXOC7 EXOC8 EXOSC9 F11R F2R FAM114A1 FAM117A FAM171A1 FAM193A FAM219B FAM53C FARP1 FASN FCHO2 FGD5 FHOD1 FILIP1L FIP1L1 FKBP15 FLCN FLII FLNA FLNB FLNC FMNL2 FMNL3 FNBP1 FNBP1L FNBP4 FNDC3A FOSL1 FOSL2 FOXC1 FOXC2 FOXK1 FOXK2 FOXO1 FOXO3 FRMD4A FRMD8 FRYL FXR2 G3BP1 G3BP2 GAPVD1 GATAD2A GATAD2B GBF1 GCFC2 GCN1 GIGYF1 GIGYF2 GIPC1 GIT1 GJA1 GLCE GNG12 GNL1 GOLGA4 GOLGA5 GOLM1 GORASP1 GORASP2 GPALPP1 GPATCH8 GPN1 GPRIN1 GPS1 GPSM1 GRAMD1A GRB10 GRK2 GTF2F1 GTF2I GTF3C3 GTF3C4 GTPBP1 GUCY1A1 GYS1 H1-2 H1-3 H1-4 H1-5 HABP4 HACD3 HACE1 HCFC1 HCLS1 HDAC1 HDAC2 HDAC7 HDGF HDGFL2 HDLBP HEATR5A HIRIP3 HLA-A HMG20A HMGA1 HMGA2 HMGN1 HMOX1 HNRNPA0 HNRNPA1 HNRNPC HNRNPD HNRNPK HNRNPM HNRNPU HNRNPUL2 HOMER3 HRH1 HS1BP3 HSF1 HSP90AA1 HSPA12B HSPB1 HSPH1 HTATSF1 HTT HUWE1 HYOU1 IBTK IFI16 IGF2BP2 IGF2R ILF3 ILKAP INCENP INF2 INO80 INPP5F IQGAP1 IQGAP3 IRF2BP1 IRF2BP2 IRF2BPL IRF3 ITGA2 ITGA5 ITGB1 ITPKB ITPR3 ITPRID2 ITSN1 ITSN2 IWS1 JCAD JMY JPT1 JUN JUP KANK1 KANK3 KAT6A KCTD12 KDM2B KDM5A KHDRBS1 KHNYN KHSRP KIAA0930 KIAA1143 KIDINS220 KIF13A KIF13B KIF1B KIF3A KIF4A KLC1 KLC2 KLC4 KLF12 KLF16 KLF2 KMT2A KMT2D KPNA2 KPNA3 KPNA4 KRI1 KRT18 KSR1 KTN1 LARP1 LARP4 LARP4B LARP7 LASP1 LBR LEMD2 LEMD3 LEO1 LIG1 LIMA1 LIMCH1 LIMD1 LMNA LMO7 LPXN LRBA LRCH4 LRIG1 LRRC47 LRRC8A LRRFIP1 LRRFIP2 LRWD1 LSM12 LSM14A LUC7L2 LUC7L3 LUZP1 LYN MACF1 MACROH2A1 MADD MAGED2 MAP1A MAP1B MAP1S MAP2 MAP3K11 MAP3K7 MAP4 MAP4K4 MAP4K5 MAP7D1 MAPK1IP1L MAPKAP1 MARCKS MARCKSL1 MARF1 MARK2 MARK3 MAST2 MAST4 MATR3 MAVS MAX MCAM MCC MCM2 MCM3AP MCM4 MCRIP1 MCRS1 MDC1 MECP2 MED1 MED24 MEPCE MFF MIB2 MICAL3 MICALL1 MICALL2 MIDEAS MIEF1 MINDY2 MINK1 MKI67 MON1A MORC2 MPDZ MPHOSPH10 MPHOSPH8 MPRIP MPST MRE11 MSANTD2 MSANTD4 MSL3 MSN MTA1 MTCL1 MTCL2 MTDH MTFR1 MTFR1L MTM1 MTMR12 MTMR2 MTMR3 MTMR9 MTOR MTX3 MVD MVP MYBBP1A MYCBP2 MYCT1 MYEF2 MYH10 MYH9 MYO18A MYO5A MYO9B MYOF MYSM1 MYT1L NAA10 NAA15 NAA30 NACA NAF1 NAGK NAP1L1 NAP1L4 NAPRT NAV1 NAV3 NBEAL2 NBN NCAPD3 NCAPG NCBP1 NCK1 NCK2 NCOA3 NCOA5 NCOA7 NCOR1 NCOR2 NDE1 NDRG1 NDRG3 NDUFV3 NEDD1 NEDD4L NEK1 NELFB NELFE NEMF NES NEXN NF2 NFATC2 NFATC2IP NFATC4 NFIB NFIC NHERF1 NHERF2 NHSL2 NHSL3 NIBAN1 NIBAN2 NIFK NIPBL NKAP NMD3 NME1 NMNAT1 NOB1 NOC2L NOL4L NOL8 NOLC1 NOP2 NOP56 NOP58 NOS3 NPM1 NRBP1 NRBP2 NRDC NSFL1C NTSR1 NUCKS1 NUCLEOLIN NUDC NUF2 NUFIP2 NUMA1 NUP107 NUP153 NUP188 NUP214 NUP88 NUP98 OGA OGFR OPTN OSBP OSBPL11 OSBPL1A OSBPL3 OSMR OSTF1 OSTM1 OTUB1 OTUD4 OTUD5 OTUD7B OXR1 P4HA3 PA2G4 PABIR1 PABPN1 PACS1 PAFAH1B2 PAGR1 PAK2 PAK4 PALLD PALM2AKAP2 PALMD PANK2 PAPOLA PARD3 PARG PARN PARP4 PARVA PATL1 PAWR PAXBP1 PAXX PBDC1 PBRM1 PCBP1 PCBP2 PCDH1 PCIF1 PCM1 PCNP PCYT1A PDCD4 PDCD5 PDCL PDE3A PDIA6 PDLIM4 PDLIM5 PDLIM7 PDS5A PDS5B PDYN PEA15 PEAK1 PEAR1 PELP1 PEX19 PFDN4 PFKP PGK1 PGM1 PGM2 PGM2L1 PGM3 PGRMC1 PGRMC2 PHACTR2 PHACTR4 PHC3 PHF6 PHIP PHKA1 PHKA2 PHLDB1 PHLDB2 PHRF1 PI4K2A PI4KA PI4KB PIEZO1 PIK3C2A PIKFYVE PKM PKN1 PLA2G4A PLCB1 PLCL1 PLEC PLEKHA1 PLEKHF1 PLEKHG2 PLEKHG5 PLEKHO2 PLIN3 PML PNISR PNN PNPLA6 POGZ POLD3 POLDIP3 POLR1G POLR2A PPAN PPFIA1 PPFIBP1 PPHLN1 PPID PPIG PPP1R10 PPP1R12A PPP1R12C PPP1R13L PPP1R18 PPP1R35 PPP1R3D PPP1R7 PPP2R5D PPP2R5E PPRC1 PRCC PRDM2 PRIMPOL PRKAB1 PRKAB2 PRKAR1A PRKAR2A PRKAR2B PRKCA PRKCD PRKCH PRKD1 PRKD2 PRKD3 PRKRA PROSER2 PRP4K PRPF31 PRR12 PRRC2A PRRC2B PRRC2C PSD3 PSEN1 PSIP1 PSMD1 PSMD2 PSME3 PTDSS2 PTK2 PTMA PTPN12 PTPN14 PTPN22 PTPN23 PTPRB PTPRG PUM1 PUM2 PWP1 PWWP2A PXN QSOX2 R3HDM1 R3HDM2 RAB11FIP1 RAB11FIP5 RAB12 RAB3B RAB3IP RABEP1 RABGAP1 RABL6 RAD21 RAD23A RAF1 RAI14 RALBP1 RALGAPA1 RALGAPA2 RALGAPB RALGPS2 RALY RANBP2 RANBP3 RANGAP1 RAPGEF6 RAPH1 RASGRF2 RASIP1 RAVER1 RB1 RBBP6 RBL1 RBM10 RBM12B RBM14 RBM15 RBM15B RBM17 RBM23 RBM25 RBM33 RBM39 RBM5 RBMX RBMX2 RC3H1 RCC1 RCOR1 REEP4 RELCH RELL1 REPS1 RER1 RETREG2 RETREG3 RFC1 RFFL RFLNB RGS12 RHBDF1 RICTOR RIF1 RIN2 RIOK2 RIPOR1 RMDN3 RNF123 RNF139 RNF20 RNF213 RNF214 RNF31 RNH1 ROCK1 ROCK2 RPL18A RPL23A RPL27A RPL4 RPLP2 RPP30 RPRD2 RPS3A RPS6 RPS6KA3 RPS6KA4 RPS8 RPTOR RRAS2 RRBP1 RRM2 RRP1B RRP8 RSF1 RSL1D1 RSRC2 RTN3 RTN4 RUNDC1 SAC3D1 SACS SAFB SAFB2 SAMHD1 SAP30BP SART1 SASH1 SBNO1 SCAF1 SCAF11 SCAF4 SCAF8 SCARF1 SCARF2 SCRIB SDAD1 SDCBP SDE2 SEC16A SEC22B SEC31A SEC61B SEMA6B SENP3 SEPTIN9 SERBP1 SERINC1 SF1 SF3B1 SF3B2 SFSWAP SGPP1 SGTA SH2B3 SH2D3C SH3BP4 SH3BP5L SH3GL1 SH3KBP1 SH3PXD2B SH3RF1 SHANK3 SHARPIN SHROOM2 SHROOM4 SIN3A SIPA1 SIPA1L1 SIPA1L3 SIRT1 SKA3 SKIC2 SKP1 SLC12A4 SLC12A6 SLC16A1 SLC16A3 SLC1A1 SLC20A2 SLC23A2 SLC35A5 SLC35H1 SLC38A1 SLC39A7 SLC4A7 SLC7A11 SLC7A6OS SLC9A1 SLK SLTM SMAD2 SMAD3 SMAD5 SMARCA2 SMARCA4 SMARCA5 SMARCAD1 SMARCC1 SMARCC2 SMC3 SMC4 SMN1 SMTN SNAP23 SNIP1 SNRK SNRNP200 SNRNP70 SNTB2 SNW1 SNX17 SNX29 SNX30 SON SORBS3 SOX13 SP110 SP3 SPAG1 SPAG9 SPAST SPECC1L SPEN SPG21 SPINDOC SPTAN1 SPTBN1 SQSTM1 SRFBP1 SRP72 SRPK1 SRPK2 SRRM1 SRRM2 SRSF1 SRSF10 SRSF11 SRSF2 SRSF6 SRSF7 SSB SSBP3 SSBP4 SSH3 ST13 STAG1 STAG2 STARD13 STIM1 STIM2 STK10 STK11IP STK17A STK24 STMN1 STRIP1 STRIP2 STRN STRN4 STT3B STUB1 STX1A STX4 STX7 STXBP5 STYX SUDS3 SUGP2 SUMO1 SUN2 SUPT6H SUPT7L SVIL SYAP1 SYMPK SYNE1 SYNJ1 SYNJ2 SYNPO SYNRG SYTL4 SZRD1 SZT2 TACC1 TACC2 TAGLN2 TANC1 TANC2 TAOK1 TARBP2 TBC1D10B TBC1D15 TBC1D2 TBC1D2B TBC1D4 TBC1D5 TBC1D9B TBCK TCEA1 TCEAL4 TCF3 TCF4 TCOF1 TEK TERF2 TERF2IP TFAM TFAP4 TFIP11 TFPT TGFB1I1 TGFBR2 TGIF2 TGOLN2 THRAP3 THUMPD1 TJAP1 TJP1 TJP2 TK1 TLE3 TLN1 TMCC3 TMEM184B TMEM230 TMEM245 TMEM51 TMEM87A TMF1 TMOD3 TMPO TMSB4X TMX1 TNIK TNRC18 TNRC6B TNS1 TNS3 TOE1 TOM1 TOMM22 TOMM34 TOMM70 TOP2A TOP2B TOR1AIP1 TOX4 TP53BP1 TPD52L2 TPI1 TPMT TPR TPX2 TRA2A TRA2B TRAF2 TRAFD1 TRAM1 TRIM25 TRIM28 TRIM3 TRIM56 TRIO TRIOBP TRIP10 TRIP11 TRIP12 TRMT1 TRPT1 TSLIG2 TTC28 TTC7B TTYH3 TXLNA U2AF2 U2SURP UBA1 UBAP2L UBE2J1 UBE2O UBE4B UBN1 UBR4 UBXN7 UFD1 UFM1 UIMC1 UNG UNK UPF1 URI1 USH2A USP14 USP15 USP20 USP24 USP34 USP39 USP47 USP6NL USP8 USP9X UTP20 UTP3 UTRN VAMP4 VAPB VCL VDAC1 VDAC2 VEPH1 VIM VIPAS39 VIRMA VPS13D VPS50 VPS51 WAPL WARS1 WASHC2C WASHC4 WDHD1 WDR20 WDR26 WDR33 WDR44 WDR48 WDR62 WDR77 WIPF1 WIPF2 WIZ WNK1 WRAP53 WTAP XPO4 XPO6 XRCC1 XRN2 YAF2 YAP1 YBX1 YBX3 YTHDC1 YTHDC2 ZBTB21 ZBTB38 ZBTB7A ZC3H11A ZC3H13 ZC3H15 ZC3H18 ZC3H4 ZC3HAV1 ZC3HC1 ZDHHC5 ZEB1 ZFAND3 ZFR ZFYVE19 ZMYND8 ZNF185 ZNF285 ZNF316 ZNF318 ZNF326 ZNF521 ZNF592 ZNF609 ZNF687 ZNF768 ZNF800 ZNF804B ZNHIT6 ZNRF2 ZRANB2 ZYX
Column: 41598_2019_55053_MOESM3_ESM.xlsx-Sheet1-Unnamed_1
Caption: 1,411 phosphoproteins were identified by LC-MS/MS using phosphoserine and phosphothreonine enrichment approach (Supplementary Table **S7**)  Supplementary Table S7

Genes (668): AARS2 ABCC1 ABCD3 ABCE1 ABHD10 ACAA1 ACAA2 ACACA ACAD9 ACADM ACADVL ACAT1 ACAT2 ACLY ACO1 ACO2 ACOT13 ACOT9 ACOX1 ACSL1 ACSL3 ACSL4 ACTB ACTC1 ACTN1 ACTR2 ADA ADH5 ADPRS AFG3L2 AGFG1 AGK AHCYL1 AIFM1 AK1 AK2 AK3 AK4 AKR1A1 AKR1B1 AKR7A2 AKT1 ALAD ALDH18A1 ALDH1A1 ALDH2 ALDH7A1 ALDH9A1 ANXA1 ANXA2 ANXA5 ANXA6 AP2B1 AP2M1 APEX1 APOO APOOL APP ARF5 ARL2 ARMC10 ARMCX3 ASAH1 ATAD3A ATG3 ATIC ATP2A2 ATP5MF ATP6V1A BAD BAG2 BAX BCAP31 BCAT1 BCAT2 BCKDK BCL2L13 BID BPNT1 BSG C1QBP C8orf82 CALR CANX CAPN1 CAPN2 CASP1 CASP3 CASP4 CASP6 CAST CAT CAV1 CCND1 CCT7 CD44 CDIPT CDK1 CDK4 CDKN2A CFL1 CHCHD2 CHCHD3 CHCHD4 CISD1 CISD2 CLIC1 CLIC4 CLPP CLTC CMC1 CMPK1 CNP COA4 COA6 COMT COX17 COX20 COX4I1 COX5A COX5B COX6B1 COXFA4 CPOX CPT1A CRYZ CS CSK CTNNB1 CTSB CTSD CTSL CYB5B CYB5R1 CYB5R3 CYC1 CYCS DAP3 DARS1 DBI DCXR DDAH1 DDT DECR1 DFFA DHFR DHRS7 DHX30 DIABLO DLAT DLD DLST DNAJA1 DNAJA3 DNAJB1 DNM1L DNM2 DNMT1 DPYSL2 DTYMK EBP ECH1 ECHDC1 ECHS1 ECI1 ECI2 EEF1G EEF2 EIF2AK2 EIF2S1 EIF2S2 EIF2S3 EIF4EBP1 EMC2 ENDOG ENO1 ENO2 EPHX1 EPRS1 ETFA ETFB ETHE1 FABP4 FABP5 FADD FAHD1 FAHD2A FAM162A FASN FDPS FDXR FEN1 FH FIS1 FKBP10 FKBP11 FKBP8 FTH1 FTL FUNDC2 FXN G6PD GADD45GIP1 GAPDH GCLM GCSH GFM1 GHITM GJA1 GLO1 GLOD4 GLRX3 GLRX5 GLS GLUD1 GM2A GMFB GOLPH3 GOT1 GOT2 GPD2 GPI GPX1 GPX4 GRHPR GRPEL1 GRSF1 GSK3B GSN GSR GSS GSTK1 GSTO1 GSTP1 GUK1 GUSB HACL2 HADH HADHA HADHB HAGH HDAC1 HDAC6 HEBP1 HIBADH HIBCH HIGD1A HINT1 HINT2 HK1 HMGB1 HMGCL HMOX1 HNRNPK HSD17B10 HSD17B4 HSDL2 HSP90AA1 HSP90AB1 HSP90B1 HSPA5 HSPA8 HSPA9 HSPB1 HSPD1 HSPE1 HYOU1 IARS2 ICAM1 IDE IDH1 IDH2 IDH3A IDH3G IDI1 IMMT ISOC2 ITGB1 ITPR3 KARS1 KGD4 KIF5B KRT18 LACTB LACTB2 LAMC1 LAMP1 LAMP2 LAP3 LARS1 LDHA LDHB LETM1 LGALS3 LMAN1 LMNA LMNB1 LONP1 LPCAT1 LRPPRC LRRC59 LSS LYPLA1 LYPLAL1 MAP2K1 MAP2K2 MAP2K3 MAPK1 MAPK14 MAPK3 MARCHF5 MAVS MDH1 MDH2 ME2 MGARP MGST1 MGST3 MIX23 MLEC MLKL MMAB MOGS MPC2 MPST MRPL1 MRPL11 MRPL12 MRPL13 MRPL14 MRPL15 MRPL17 MRPL19 MRPL2 MRPL21 MRPL22 MRPL23 MRPL28 MRPL32 MRPL37 MRPL38 MRPL39 MRPL4 MRPL44 MRPL46 MRPL48 MRPL50 MRPL53 MRPL54 MRPL55 MRPL9 MRPS11 MRPS14 MRPS16 MRPS17 MRPS18A MRPS18B MRPS2 MRPS22 MRPS23 MRPS25 MRPS27 MRPS28 MRPS31 MRPS33 MRPS34 MRPS35 MRPS5 MRPS6 MRPS7 MRPS9 MRRF MT-CO2 MT-ND5 MTCH1 MTCH2 MTFP1 MTHFD1 MTHFD1L MTX1 MTX2 MYG1 MYH10 MYH9 MYO5A NAMPT NCEH1 NDUFA10 NDUFA11 NDUFA12 NDUFA13 NDUFA2 NDUFA5 NDUFA6 NDUFA8 NDUFA9 NDUFAF2 NDUFAF3 NDUFAF4 NDUFB1 NDUFB10 NDUFB11 NDUFB3 NDUFB4 NDUFB7 NDUFB8 NDUFB9 NDUFS1 NDUFS2 NDUFS3 NDUFS6 NDUFS7 NDUFS8 NDUFV1 NDUFV2 NIPSNAP3A NIT1 NIT2 NLN NME1 NME2 NME3 NNT NOS3 NPC1 NPM1 NQO1 NUCB2 NUDT1 NUDT2 NUDT5 OAT OCIAD2 OGDH OGT OPA1 OPTN OXCT1 P4HA1 P4HB PACSIN2 PAICS PAPSS1 PAPSS2 PARK7 PARP1 PARP4 PARVA PAWR PCMT1 PCNA PDE12 PDHA1 PDHB PDIA3 PECAM1 PEX11B PFKM PGAM5 PGD PGK1 PGRMC2 PHB1 PHB2 PI4KA PIN1 PITRM1 PKM PLEC PLGRKT PLS3 PML PMPCA PMPCB PNPO PNPT1 PON2 POR PPA1 PPA2 PPIA PPIB PPID PPIF PPP1CC PRDX1 PRDX2 PRDX3 PRDX4 PRDX5 PRDX6 PRKDC PSEN1 PSMA6 PSMB3 PTGES2 PTK2 PTPN1 PTRH2 PYCARD PYCR1 PYCR2 QDPR RAB11B RAB32 RAB35 RAB7A RAC1 RAI14 RARS1 RCN2 RDH11 RELA REXO2 RHOA RMDN1 RMDN3 ROCK1 ROMO1 RPIA RPL10 RPL10A RPL15 RPL18A RPL3 RPL30 RPL34 RPL35A RPL36AL RPL4 RPL5 RPL6 RPL8 RPLP0 RPLP2 RPN2 RPS10 RPS12 RPS14 RPS15A RPS18 RPS19 RPS2 RPS3 RPS4X RPS6 RPS7 RPS8 RPS9 RPSA RRM2B RTN4 SAMM50 SCCPDH SCO1 SCO2 SCP2 SDHA SDHB SFXN1 SFXN3 SHMT2 SLC25A1 SLC25A10 SLC25A11 SLC25A13 SLC25A22 SLC25A24 SLC25A3 SLC25A4 SLC25A5 SLC25A6 SLC2A1 SLIRP SNAP29 SNCA SND1 SOD1 SOD2 SORD SP100 SPCS2 SPR SPRYD4 SPTAN1 SPTLC2 SQSTM1 SRC SSBP1 STAT1 STAT3 STING1 STOM STOML2 SUCLA2 SUCLG1 SUCLG2 SYNJ2BP TALDO1 TARDBP TARS1 TBC1D9B TCIRG1 TCP1 TFAM TFRC TGM2 TIMM13 TIMM23 TIMM44 TIMM50 TIMM8A TIMM8B TIMM9 TIMMDC1 TKT TM9SF4 TMEM11 TMEM126A TMEM14C TMEM205 TMEM256 TMEM65 TMX2 TOMM22 TOMM34 TOMM40 TOP1 TOP2B TP53BP1 TPI1 TPP1 TRAP1 TRMT1 TSFM TSPO TST TUBB TUBB3 TUFM TXN TXNDC12 TXNRD1 UBA1 UBE2H UBE2N UCHL1 UQCC1 UQCR10 UQCRB UQCRC1 UQCRC2 UQCRFS1 VAPB VARS1 VAT1 VCP VDAC1 VDAC2 VDAC3 VIM WFS1 XRCC6 YARS1 YARS2 YWHAE YWHAQ YWHAZ
Column: 41598_2019_55053_MOESM4_ESM.xlsx-Sheet1-Unnamed_1
Caption: (MT-nDNA) and are imported to the mitochondria32. We identified 670 mitochondrial proteins (Supplementary Table **S13**)  Supplementary Table S13

Paper: PMC6901481
